Paper: PMC7221964
Source: Rummagene, which extracts columns of genes from supplementary tables. Genes are given as human symbols even where the study used another organism, and not in the table's order.

Column: molecules-25-01918.nxml--Unnamed_0
Genes (5): BPTF KDM4A KDM5A SGF29 TAF3
